Paper: PMC3892009
Source: Rummagene, which extracts columns of genes from supplementary tables. Genes are given as human symbols even where the study used another organism, and not in the table's order.

Column: 1757-2215-6-92.pdf-3-Gene
Genes (7): AURKA, BIRC5, BUB1B, CALM1, CDT1, POLD1, VEGFA
